Source: Rummagene, which extracts columns of genes from supplementary tables. Genes are given as human symbols even where the study used another organism, and not in the table's order.

Genes (9): ANO4, OPALIN, ADA, GREM1, DYSF, PDE1C, PALM2AKAP2, CDH1, KIRREL3
Column: 41598_2025_9417_MOESM1_ESM.pdf-6-c0

Genes (11): MBOAT1, LOC102724197, ADAMTS12, KANK4, CPA2, KCNK12, PPEF1, RASGRF1, RBFOX1, MPPED1, EMILIN2
Column: 41598_2025_9417_MOESM1_ESM.pdf-6-c1

Genes (12): SERPINI2, RYR3, SLC14A1, LAMA1, FRMPD2, HPSE2, IRAG1, RFX4, PAMR1, TRPM3, TNC, ENTREP1
Column: 41598_2025_9417_MOESM1_ESM.pdf-6-c3

Genes (18): CADPS, ROBO2, KCNIP4, FGF14, CELF4, GRIN1, NRG1, GRIK2, SNAP25, SYT1, FGF12, RAB3C, NALF1, ATP8A2, MYT1L, CNTN1, CDH18, RIMS2
Column: 41598_2025_9417_MOESM1_ESM.pdf-7-Unnamed_0

Genes (16): GLIS3, GPM6A, SORBS1, HPSE2, SLC14A1, ADCY2, NRG3, RFX4, PITPNC1, FMN2, RORA, DTNA, RYR3, GPC5, NEBL, TRPM3
Column: 41598_2025_9417_MOESM1_ESM.pdf-7-Unnamed_6

Genes (7): SLC17A6, SERPINH1, NEFH, FOS, SNCB, DNAJB1, HSPA1A
Column: 41598_2025_9417_MOESM1_ESM.pdf-15-NEFM_NEFH

Genes (6): CALB2, BAG3, SYN1, DNAJB1, HSPA1A, NEFL
Column: 41598_2025_9417_MOESM1_ESM.pdf-18-KGs

Paper: PMC12297339
